Paper: PMC6490890
Gene lists read by software from the paper's tables and supplementary files (Rummagene). Names were converted to human gene symbols, whatever the organism studied; row order is not kept.

Column: pone.0215911.s010.docx-0-Nearest_gene
Caption: effect sizes and significance levels from the Global Lipids Genetics Consortium, are shown in **S2 Table**  Putative enhancer SNPs and Associations reported by Global Lipids Genetics Consortium (2013).(DOCX)  Click here for additional data file
Genes (6): LCAT, ABCA1, APOA1, TTC39B, GALNT2, APOE
